Paper: PMC6145925 (part 1 of 2)
Gene lists read by software from the paper's tables and supplementary files (Rummagene). Names were converted to human gene symbols, whatever the organism studied; row order is not kept.

Column: 41525_2018_66_MOESM1_ESM.xlsx-Gene_on_Lab_Panels-Supplementary_Table_S1_Genes_included_on_ASD_panels_listed_by_commercial_laboratories_and_genes_included_on_four_ASD_research_gene_lists
Caption: aSee Supplementary Table **S1**  Supplementary Table S1
Genes (48): ADNP ANKRD11 ARID1B CACNA1C CDKL5 CHD2 CHD7 CHD8 CNTNAP2 CREBBP DHCR7 DYRK1A FMR1 FOXG1 FOXP1 GRIA3 GRIN2B HDAC8 KATNAL2 MECP2 MED12 MEF2C NIPBL NLGN3 NLGN4X NRXN1 NSD1 PCDH19 POGZ PTCHD1 PTEN RAB39B RAD21 RAI1 SCN2A SHANK3 SLC6A8 SLC9A6 SMC1A SMC3 SYNGAP1 TBR1 TCF4 TSC1 TSC2 UBE3A UPF3B ZEB2

Column: 41525_2018_66_MOESM1_ESM.xlsx-Gene_on_Lab_Panels-Unnamed_2
Caption: aSee Supplementary Table **S1**  Supplementary Table S1
Genes (126): ADSL AFF2 ANKRD11 AP1S2 ARX ASTN2 ATRX AUTS2 AVPR1A BDNF BRAF CACNA1C CACNA1H CADM1 CASK CDKL5 CHD7 CHD8 CNTN4 CNTNAP2 CNTNAP5 CREBBP CXCR3 DHCR7 DIAPH3 DLGAP2 DMD DOCK4 DPP10 DPP6 EHMT1 EN2 FABP7 FGD1 FMR1 FOLR1 FOXG1 FOXP1 FOXP2 FRMPD4 GABRB3 GABRG1 GNA14 GRIN2A GRIN2B GRPR HNRNPH2 HOXA1 HPRT1 IMMP2L KATNAL2 KCTD13 KDM5C KIRREL3 KLHL3 L1CAM LAMC3 LDLRAD4 MAGEL2 MBD1 MBD3 MBD4 MBD5 MECP2 MED12 MEF2C MET MID1 NEGR1 NHS NIPBL NLGN1 NLGN3 NLGN4X NR1I3 NRXN1 NRXN2 NSD1 NTNG1 OPHN1 PAFAH1B1 PCDH19 PCDH9 PDE10A PHF6 PIP5K1B PNKP PON3 PQBP1 PTCHD1 PTEN PTPN11 RAB39B RAI1 RBFOX1 RELN RIMS3 RPL10 SATB2 SCN1A SCN2A SHANK2 SHANK3 SLC6A4 SLC9A6 SLC9A9 SMC1A SMG6 SNRPN SOX5 SPAST ST7 STK3 SYN1 SYNGAP1 TCF4 TSC1 TSC2 TSPAN7 UBE2A UBE3A VPS13B ZEB2 ZNF507 ZNF804A ZNHIT6

Column: 41525_2018_66_MOESM1_ESM.xlsx-Gene_on_Lab_Panels-Unnamed_3
Caption: aSee Supplementary Table **S1**  Supplementary Table S1
Genes (52): ADNP ADSL ANKRD11 ARX AVPR1A BRAF CACNA1C CDKL5 CHD7 CNTNAP2 CREBBP DHCR7 EHMT1 EN2 FOXG1 FOXP1 FOXP2 HDAC8 HOXA1 HPRT1 MAGEL2 MECP2 MED12 MID1 NHS NIPBL NLGN4X NRXN1 NSD1 NTNG1 PCDH19 PDE8B PQBP1 PTCHD1 PTPN11 RAD21 RAI1 RELN RPL10 SCN1A SCN2A SETD2 SHANK3 SLC6A4 SLC6A8 SLC9A9 SMC3 TSC1 TSC2 UBE3A VPS13B ZEB2

Column: 41525_2018_66_MOESM1_ESM.xlsx-Gene_on_Lab_Panels-Unnamed_4
Caption: aSee Supplementary Table **S1**  Supplementary Table S1
Genes (99): ANKRD11 AP1S2 ARX ATRX AUTS2 AVPR1A BDNF BRAF CACNA1C CASK CDKL5 CHD7 CHD8 CNTNAP2 CNTNAP5 CREBBP DHCR7 DLGAP2 DMD DOCK4 DPP10 DPP6 EHMT1 FGD1 FMR1 FOLR1 FOXG1 FOXP1 FOXP2 GABRB3 GABRG1 GNA14 GRIN2B GRPR HOXA1 HPRT1 IMMP2L KATNAL2 KCTD13 KDM5C KIRREL3 KLHL3 L1CAM LAMC3 LDLRAD4 MBD5 MECP2 MED12 MEF2C MET MID1 NEGR1 NHS NIPBL NLGN3 NLGN4X NRXN1 NSD1 NTNG1 OPHN1 PAFAH1B1 PCDH19 PCDH9 PDE10A PNKP PON3 PQBP1 PTCHD1 PTEN PTPN11 RAB39B RAI1 RBFOX1 RELN RPL10 SATB2 SCN1A SCN2A SHANK2 SHANK3 SLC6A4 SLC9A6 SLC9A9 SMC1A SMG6 SNRPN SOX5 SPAST ST7 STK3 TCF4 TSC1 TSC2 UBE3A VPS13B ZEB2 ZNF507 ZNF804A ZNHIT6

Column: 41525_2018_66_MOESM1_ESM.xlsx-Gene_on_Lab_Panels-Unnamed_5
Caption: aSee Supplementary Table **S1**  Supplementary Table S1
Genes (26): ADNP BCL11A CACNA1C CC2D1A CERT1 CNOT3 CNTN6 CTNND2 DHCR7 EN2 FOXP1 GAMT KMT5B MECP2 NLGN3 NLGN4X NSD1 POGZ PTCHD1 PTEN RPL10 SHANK3 TCF20 TRIP12 TSC1 TSC2

Column: 41525_2018_66_MOESM1_ESM.xlsx-Gene_on_Lab_Panels-Unnamed_6; 41525_2018_66_MOESM1_ESM.xlsx-Gene_on_Lab_Panels-Unnamed_10
Caption: aSee Supplementary Table **S1**  Supplementary Table S1
Genes (63): ADSL AFF2 ALDH5A1 AP1S2 ARX ATRX BCKDK BRAF CACNA1C CASK CDKL5 CHD7 CHD8 CNTNAP2 CREBBP CYP27A1 DHCR7 DMD EHMT1 FGD1 FMR1 FOLR1 FOXG1 FOXP1 FOXP2 HPRT1 KDM5C L1CAM MAGEL2 MBD5 MECP2 MED12 MEF2C MID1 NHS NIPBL NLGN3 NLGN4X NR1I3 NRXN1 NSD1 OPHN1 PAFAH1B1 PCDH19 PHF6 PNKP PQBP1 PTCHD1 PTEN PTPN11 RAB39B RAI1 RELN SCN1A SLC2A1 SLC9A6 SMARCB1 SMC1A TCF4 UBE2A UBE3A VPS13B ZEB2

Column: 41525_2018_66_MOESM1_ESM.xlsx-Gene_on_Lab_Panels-Unnamed_7
Caption: aSee Supplementary Table **S1**  Supplementary Table S1
Genes (53): ANKRD11 ASTN2 CACNA1H CADM1 CNTN4 CNTNAP2 CNTNAP5 CXCR3 DIAPH3 DLGAP2 DPP10 DPP6 FABP5 FABP7 FBXO40 FOXP1 FRMPD4 GLRA2 GRIN2A GRIN2B GRPR HNRNPH2 KCNMA1 MBD1 MBD3 MBD4 MDGA2 MECP2 MEF2C NLGN1 NLGN3 NLGN4X NOS1AP NRXN1 NRXN2 PCDH10 PCDH19 PCDH9 PDZD4 PPP1R3F PTCHD1 PTEN RAB39B RIMS3 RPL10 SH3KBP1 SHANK2 SHANK3 SLC9A9 SYN1 SYNGAP1 TSPAN7 WNK3

Column: 41525_2018_66_MOESM1_ESM.xlsx-Gene_on_Lab_Panels-Unnamed_8
Caption: aSee Supplementary Table **S1**  Supplementary Table S1
Genes (50): ADNP ADSL ALDH5A1 AMT ANKRD11 ARID1B BRAF CACNA1C CDKL5 CHD2 CHD7 CNTNAP2 CREBBP DHCR7 EHMT1 FOXG1 FOXP1 GRIP1 HDAC8 HOXA1 HPRT1 MAGEL2 MECP2 MED12 MID1 NHS NIPBL NRXN1 NSD1 PCDH19 POGZ PQBP1 PTEN PTPN11 RAD21 RAI1 SCN1A SCN2A SETD2 SLC6A1 SLC6A8 SMC1A SMC3 TBL1XR1 TCF4 TSC1 TSC2 UBE3A VPS13B ZEB2

Column: 41525_2018_66_MOESM1_ESM.xlsx-Gene_on_Lab_Panels-Unnamed_9; 41525_2018_66_MOESM1_ESM.xlsx-Gene_on_Lab_Panels-Unnamed_13
Caption: aSee Supplementary Table **S1**  Supplementary Table S1
Genes (28): ARX CACNA1C CACNA1F CACNA1H CNTN4 CNTNAP2 EN2 FOXP2 GABRA5 GABRB3 GABRG3 HOXA1 LAMB1 MECP2 NLGN3 NLGN4X NRXN1 OXTR PCDH19 PDE8B PTCHD1 RELN RPL10 SHANK3 SLC25A12 SLC6A4 SLC9A9 UBE3A

Column: 41525_2018_66_MOESM1_ESM.xlsx-Gene_on_Lab_Panels-Unnamed_11
Caption: aSee Supplementary Table **S1**  Supplementary Table S1
Genes (107): ANK3 ANKRD11 AP1S2 ARX ATRX AUTS2 AVPR1A BDNF BRAF CACNA1C CASK CDKL5 CHD7 CHD8 CNTNAP2 CNTNAP5 CREBBP DHCR7 DLGAP2 DMD DOCK4 DPP10 DPP6 EHMT1 FGD1 FMR1 FOLR1 FOXG1 FOXP1 FOXP2 GABRB3 GABRG1 GNA14 GRIN2B GRPR HOXA1 HPRT1 HUWE1 IL1RAPL1 IMMP2L KATNAL2 KCTD13 KDM5C KIRREL3 KLHL3 L1CAM LAMC3 MBD5 MECP2 MED12 MEF2C MET MID1 NEGR1 NHS NIPBL NLGN3 NLGN4X NRXN1 NSD1 NTNG1 OCRL OPHN1 PAFAH1B1 PCDH19 PCDH9 PDE10A PHF6 PIP5K1B PNKP PON3 PQBP1 PTCHD1 PTEN PTPN11 RAB39B RAI1 RBFOX1 RELN RPL10 RPS6KA3 SATB2 SCN1A SCN2A SHANK2 SHANK3 SLC16A2 SLC6A4 SLC9A6 SLC9A9 SMC1A SMG6 SNRPN SOX5 SPAST ST7 STK3 SYNGAP1 TCF4 TSC1 TSC2 UBE3A VPS13B ZEB2 ZNF507 ZNF804A ZNHIT6

Column: 41525_2018_66_MOESM1_ESM.xlsx-Gene_on_Lab_Panels-Unnamed_14
Caption: aSee Supplementary Table **S1**  Supplementary Table S1
Genes (83): ADNP ALDH5A1 AMT AP1S2 ARID1B ARX ATRX BCKDK BRAF CACNA1C CASK CDKL5 CHD7 CHD8 CNTNAP2 CREBBP CTNNB1 DHCR7 DYRK1A EHMT1 FGD1 FMR1 FOLR1 FOXG1 FOXP1 FOXP2 GABRB3 GRIN2B HDAC8 HOXA1 HPRT1 KDM5C KIRREL3 L1CAM LAMC3 MBD5 MECP2 MED12 MEF2C MID1 NHS NIPBL NLGN3 NLGN4X NRXN1 NSD1 NTNG1 OPHN1 PAFAH1B1 PCDH19 PHF6 PNKP PQBP1 PTCHD1 PTEN PTPN11 RAB39B RAD21 RAI1 RELN SCN1A SCN2A SETBP1 SETD2 SHANK3 SLC2A1 SLC9A6 SMC1A SMC3 STXBP1 SYNE1 TBL1XR1 TBR1 TCF4 TMEM231 TMLHE TSC1 TSC2 TUBA1A UBE3A UBE3C VPS13B ZEB2

Column: 41525_2018_66_MOESM1_ESM.xlsx-Gene_on_Lab_Panels-Unnamed_15
Caption: aSee Supplementary Table **S1**  Supplementary Table S1
Genes (116): AP1S2 ARID1A ARID1B ARL6 ARX ASPM ATRX AVPR1A BBIP1 BBS1 BBS10 BBS12 BBS2 BBS4 BBS5 BBS7 BBS9 BDNF BRAF CACNA1C CASK CBL CDH8 CDKL5 CEP290 CHD7 CNTNAP2 CREBBP DCX DHCR7 DMD EHMT1 ERCC6 ERCC8 EZH2 FGD1 FMR1 FOLR1 FOXG1 FOXP1 FOXP2 GABRB3 GLI3 GPC3 HDAC8 HOXA1 HPRT1 HRAS KDM5C KMT2D KRAS LZTFL1 MAP2K1 MAP2K2 MBD5 MECP2 MED12 MEF2C MET MID1 MKKS MKS1 NF1 NFIX NHS NIPBL NLGN3 NLGN4X NRAS NRXN1 NSD1 OPHN1 PAFAH1B1 PCDH19 PHF6 PNKP PQBP1 PTCH1 PTCHD1 PTEN PTPN11 RAB39B RAD21 RAF1 RAI1 RELN RPGRIP1L RPS6KA3 SCN1A SDCCAG8 SHANK2 SHANK3 SHOC2 SHROOM4 SLC2A1 SLC6A4 SLC6A8 SLC9A6 SMARCA4 SMARCB1 SMARCE1 SMC1A SMC3 SOS1 SPRED1 TCF4 TRAPPC9 TRIM32 TSC1 TSC2 TTC8 TUBA1A UBE3A VPS13B WDPCP ZEB2

Column: 41525_2018_66_MOESM1_ESM.xlsx-Gene_on_Lab_Panels-Unnamed_16
Caption: aSee Supplementary Table **S1**  Supplementary Table S1
Genes (927): AAAS AARS1 AARS2 ABAT ABCC8 ABCC9 ABCD1 ABHD5 ACADM ACADS ACADSB ACAT1 ACE ACO2 ACOX1 ACSL4 ACTB ACTG1 ACY1 ADA2 ADAMTSL2 ADAR ADD3 ADGRG1 ADK ADNP ADSL AFF2 AFG2B AGA AHCY AHDC1 AHI1 AIFM1 AIMP1 AIP AKAP9 AKT2 AKT3 ALDH18A1 ALDH3A2 ALDH5A1 ALDH6A1 ALDH7A1 ALDOA ALDOB ALG1 ALG11 ALG2 ALG3 ALG6 ALG9 ALX1 AMPD2 AMT ANK3 ANO10 AP1G2 AP1S2 AP3B1 AP3B2 AP3D1 AP4B1 AP4E1 AP4M1 AP4S1 APC2 APTX ARCN1 ARFGEF2 ARG1 ARHGEF6 ARHGEF9 ARID1A ARID1B ARL13B ARL6 ARSA ARSB ARSL ARX ASAH1 ASL ASNS ASPA ASPM ASS1 ASXL2 ATIC ATL1 ATP11B ATP1A2 ATP1A3 ATP2A2 ATP5F1A ATP5MJ ATP6AP2 ATP6V0A2 ATP7A ATP8A2 ATPAF2 ATRX AUH AUP1 AUTS2 B3GALNT2 B3GALT6 B4GALT1 B4GALT7 B9D1 BBIP1 BBS1 BBS10 BBS12 BBS2 BBS4 BBS5 BBS7 BBS9 BCKDHA BCKDHB BCL11A BCL11B BCOR BCS1L BOLA3 BRAF BRPF1 BRWD3 BSCL2 BSND BTD C19orf12 CA5A CA8 CACNA1A CACNA1C CACNG2 CAD CAMTA1 CARS2 CASK CBL CBS CC2D1A CC2D2A CCDC22 CCDC28B CCDC85C CCDC88A CCDC88C CDC45 CDC6 CDH15 CDK5RAP2 CDKL5 CDKN1C CDON CDT1 CEP135 CEP152 CEP290 CEP41 CERS1 CHD2 CHD4 CHD7 CHD8 CHKB CHMP1A CHRNA4 CHST14 CIT CLCN4 CLCNKA CLCNKB CLIC2 CLMN CLN3 CLN5 CLN8 CLP1 CLPP CNKSR2 COA8 COASY COG4 COG6 COL11A2 COL2A1 COL4A1 COQ2 COQ4 COQ7 COQ8A COQ9 COX10 COX14 COX15 COX20 COX4I2 COX6B1 COX7B COX8A CPAP CPS1 CPT2 CRADD CRBN CREBBP CRPPA CSPP1 CSTB CTDP1 CTH CTNNB1 CTSA CTSD CUL4B CYP27A1 D2HGDH DARS1 DBT DCAF11 DCAF17 DCPS DCX DDC DDHD2 DDOST DEAF1 DEFB124 DEPDC5 DGUOK DHCR24 DHCR7 DHFR DHTKD1 DKC1 DLAT DLD DLG3 DNA2 DNAJC12 DNAJC19 DNAJC6 DNM1 DNM1L DNMT3A DOLK DPAGT1 DPM1 DPM2 DPYS DYM DYNC1H1 DYNC2I2 DYRK1A EARS2 EBP ECHS1 EDC3 EEF1A2 EFEMP2 EHMT1 EIF2B1 EIF2B2 EIF2B3 EIF2B4 EIF2B5 ELOVL4 EPB41L1 EPM2A ERCC1 ERCC2 ERCC4 ERCC5 ERCC6 ERCC8 ERLIN2 ERMARD ETFA ETFB ETFDH ETHE1 EXOSC3 EXT2 EZH2 FAM20C FANCA FARS2 FASTKD2 FBLN5 FBN1 FBXL4 FGD1 FGF14 FH FIG4 FKRP FKTN FLNA FLVCR2 FMN1 FMR1 FOLR1 FOXG1 FOXP1 FOXP2 FOXRED1 FRMPD4 FTCD FTSJ1 FUCA1 GABRA1 GABRB3 GAD1 GALC GAMT GATA6 GATM GBA1 GBA2 GCDH GCH1 GCK GCSH GDI1 GFAP GFM1 GJA1 GJC2 GK GLB1 GLDC GLI2 GLI3 GLUD1 GMPPA GMPPB GNAO1 GNAQ GNB5 GNE GNPAT GNPTAB GNPTG GNS GOLM2 GPC3 GPI GPSM2 GPT2 GRIA3 GRID2 GRIK2 GRIN1 GRIN2A GRIN2B GRM1 GSS GTPBP3 GUF1 GUSB HADH HADHA HADHB HCCS HCFC1 HCN1 HDAC8 HECW2 HELLS HEPACAM HEPACAM2 HERC2 HEXB HGSNAT HLCS HMGB3 HNRNPH2 HOXA1 HPD HPRT1 HRAS HSD17B10 HSD17B4 HSPD1 HSPG2 HUWE1 HYCC1 IARS1 IBA57 IDS IDUA IER3IP1 IFIH1 IFT172 IFT74 IGBP1 IGF1R IL1RAPL1 IMPA1 INPP5E INS IQSEC2 IRF9 ITGA7 ITM2B ITPA ITPK1 ITPR1 JAG1 KANK1 KANSL1 KARS1 KATNAL2 KCNB1 KCNC3 KCNJ1 KCNJ11 KCNJ2 KCNQ2 KCNT1 KCTD7 KDM5C KDM6A KIAA0319 KIDINS220 KIF1A KIF2A KIF4A KIF7 KIRREL3 KLHL6 KMT2D KNL1 KPTN KRAS KRT18 L1CAM L2HGDH LAMA2 LAMB1 LAMC3 LAMP2 LARGE1 LARP7 LIAS LINS1 LIPT1 LMBRD1 LMNA LRPPRC LYRM7 LYST MAN1B1 MAN2B1 MANBA MAOA MAP2K1 MAP2K2 MARS2 MAT1A MBD5 MBOAT7 MBTPS2 MCCC1 MCOLN1 MCPH1 MECP2 MED12 MED13L MED23 MED25 MEF2C METTL23 MFSD2A MFSD8 MGAT2 MICU1 MID1 MID2 MKKS MKS1 MLC1 MLYCD MMAA MMAB MMACHC MMADHC MOCS1 MOCS2 MOGS MOK MPC1 MPDZ MPLKIP MPV17 MRPL3 MRPS22 MTFMT MTHFR MTM1 MTR MTRFR MUSK MVK MYH3 MYH8 NAA10 NAGA NAGLU NAGS NANS NARS2 NAXE NCOR2 NDP NDST1 NDUFA1 NDUFA10 NDUFA11 NDUFA12 NDUFA2 NDUFA9 NDUFAF1 NDUFAF2 NDUFAF3 NDUFAF4 NDUFAF6 NDUFB3 NDUFB9 NDUFS1 NDUFS2 NDUFS3 NDUFS4 NDUFS6 NDUFS7 NDUFS8 NDUFV1 NDUFV2 NECAP1 NEU1 NEXMIF NF1 NFIA NFIX NFU1 NGF NGLY1 NHLRC1 NHS NIPBL NKAIN2 NKX2-5 NLGN3 NLGN4X NPAS2 NPAS3 NPAS4 NPC1 NPC2 NPHP1 NPR2 NRAS NRXN1 NSD1 NSD2 NSDHL NSMCE2 NSUN2 NT5C2 NTRK1 NUBPL NUDT7 OCLN OCRL OFD1 OIP5 OPA1 OPHN1 ORC1 ORC4 ORC6 OTC P3H1 PACRG PACS1 PAFAH1B1 PAH PAK3 PALB2 PANK2 PARN PC PCDH19 PDE6D PDGFRB PDHA1 PDHX PDK4 PDP1 PDSS1 PEPD PEX1 PEX12 PEX2 PEX5 PEX7 PGAP1 PGAP2 PGAP3 PGBD4 PGK1 PGM3 PHF6 PHF8 PHGDH PI4KA PIEZO2 PIGA PIGL PIGN PIGO PIGT PIGV PIGY PIK3CA PIK3R2 PLA2G4B PLA2G6 PLCB1 PLEKHG2 PLOD3 PLP1 PMM2 PNKP PNPLA6 PNPO POLA1 POLG POLR3A POLR3B POMGNT1 POMGNT2 POMK POMT1 POMT2 PORCN PPT1 PQBP1 PRKD1 PRMT7 PRNP PRPS1 PRSS12 PRTG PSAP PSMB8 PSPH PTCH1 PTCHD1 PTDSS1 PTEN PTPN11 PTPRT PTS PURA PUS1 PUS3 PYCR1 PYGO1 PYROXD1 QDPR RAB11FIP5 RAB39B RAD21 RAF1 RAI1 RAPSN RARS1 RARS2 RBM10 RECQL4 RELN RET RFT1 RIN2 RIT1 RLIM RNASEH1 RNASEH2A RNASEH2B RNASEH2C RNF135 RNF31 ROGDI ROR2 RORA RPGRIP1L RPL10 RPS19 RPS6KA3 RRM2B RTTN SACS SAMHD1 SASS6 SATB2 SBF1 SCAF4 SCAF8 SCN11A SCN1A SCN2A SCN3A SCN8A SCN9A SCO1 SCO2 SDHA SDHAF1 SDHD SDR39U1 SEC23A SEMA3E SEPSECS SERAC1 SERPINH1 SETBP1 SETD2 SETD5 SGSH SHANK2 SHANK3 SHH SHOC2 SHROOM4 SIL1 SIX3 SKI SLC12A1 SLC12A6 SLC13A5 SLC16A1 SLC16A2 SLC17A5 SLC18A3 SLC19A2 SLC19A3 SLC1A2 SLC1A4 SLC20A2 SLC25A1 SLC25A12 SLC25A19 SLC25A22 SLC2A1 SLC2A10 SLC33A1 SLC35A2 SLC35C1 SLC39A14 SLC46A1 SLC52A2 SLC6A1 SLC6A3 SLC6A8 SLC6A9 SLC9A6 SLC9A9 SLX4 SMAD4 SMARCA2 SMARCA4 SMARCB1 SMARCE1 SMC1A SMC3 SMPD1 SMS SNAP29 SNRPB SOBP SON SOS1 SOX10 SOX3 SOX5 SPART SPAST SPG11 SPR SPRED1 SPTAN1 SPTBN2 SRCAP SRD5A3 SRPX2 SSR4 ST3GAL3 ST3GAL5 STIL STIM1 STRADA STT3A STT3B STX1B STXBP1 SUCLA2 SUCLG1 SUGCT SUMF1 SUOX SURF1 SYN1 SYNGAP1 SYP SYT14 SZT2 TACO1 TAF1 TARS2 TAT TBC1D20 TBC1D24 TBCD TBL1X TBL1XR1 TBR1 TBX1 TCF4 TCN2 TCTN1 TCTN2 TCTN3 TECR TELO2 TGFBR1 TGFBR2 TH THRA TIMM8A TKT TMEM138 TMEM165 TMEM216 TMEM231 TMEM237 TMEM240 TMEM67 TMEM70 TMLHE TMTC3 TNIK TPK1 TPP1 TRAPPC9 TREX1 TRIM32 TRMT10A TRMT5 TRNT1 TRPM1 TSC1 TSC2 TSEN2 TSEN34 TSEN54 TSFM TSHR TSPAN7 TTC19 TTC8 TUBA1A TUBA8 TUBB TUBB2A TUBB2B TUBB3 TUBB4A TUBG1 TUSC3 UBE2A UBE3A UCHL1 UPF3B UQCC2 UQCRQ USP27X USP9X VAC14 VARS2 VIPAS39 VLDLR VPS13B VPS33A VPS33B VPS37A VPS45 VPS53 VRK1 WASHC5 WDR45 WDR62 WDR81 WFS1 WNT1 WWOX XPA ZBTB18 ZC3H14 ZC4H2 ZDHHC15 ZDHHC9 ZEB2 ZFYVE26 ZIC1 ZIC2 ZIC3 ZMYND11 ZNF148 ZNF335 ZNF423 ZNF592 ZNF711

Column: 41525_2018_66_MOESM1_ESM.xlsx-Gene_on_Lab_Panels-Unnamed_17
Caption: aSee Supplementary Table **S1**  Supplementary Table S1
Genes (11): CDKL5 MBD5 MECP2 NLGN3 NLGN4X PTEN SHANK2 SHANK3 SLC9A6 TCF4 UBE3A

Column: 41525_2018_66_MOESM1_ESM.xlsx-Gene_on_Lab_Panels-Unnamed_18
Caption: aSee Supplementary Table **S1**  Supplementary Table S1
Genes (893): AAAS AARS1 AARS2 ABAT ABCC8 ABCC9 ABCD1 ABHD5 ACADM ACADS ACADSB ACAT1 ACE ACO2 ACOX1 ACSL4 ACTB ACTG1 ACY1 ADA2 ADAMTSL2 ADAR ADD3 ADGRG1 ADK ADNP ADSL AFF2 AGA AHCY AHDC1 AHI1 AIFM1 AIMP1 AIP AKT2 AKT3 ALDH18A1 ALDH3A2 ALDH5A1 ALDH6A1 ALDH7A1 ALDOA ALDOB ALG1 ALG11 ALG2 ALG3 ALG6 ALG9 AMPD2 AMT ANK3 ANO10 AP1S2 AP3B1 AP3B2 AP3D1 AP4B1 AP4E1 AP4M1 AP4S1 APC2 APTX ARCN1 ARFGEF2 ARG1 ARHGEF6 ARHGEF9 ARID1A ARID1B ARL13B ARL6 ARSA ARSB ARSL ARX ASAH1 ASL ASNS ASPA ASPM ASS1 ASXL2 ATIC ATL1 ATP1A2 ATP1A3 ATP2A2 ATP5F1A ATP6AP2 ATP6V0A2 ATP7A ATP8A2 ATPAF2 ATRX AUH AUTS2 B3GALNT2 B3GALT6 B4GALT1 B4GALT7 B9D1 BBIP1 BBS1 BBS10 BBS12 BBS2 BBS4 BBS5 BBS7 BBS9 BCKDHA BCKDHB BCL11A BCL11B BCOR BCS1L BOLA3 BRAF BRPF1 BRWD3 BSCL2 BSND BTD C19orf12 CA5A CA8 CACNA1A CACNA1C CACNG2 CAD CAMTA1 CARS2 CASK CBL CBS CC2D1A CC2D2A CCDC22 CCDC28B CCDC88A CCDC88C CDC45 CDC6 CDH15 CDK5RAP2 CDKL5 CDKN1C CDON CDT1 CEP135 CEP152 CEP290 CEP41 CERS1 CHD2 CHD4 CHD7 CHD8 CHKB CHMP1A CHRNA4 CHST14 CIT CLCN4 CLCNKA CLCNKB CLIC2 CLN3 CLN5 CLN8 CLP1 CLPP CNKSR2 COA8 COASY COG4 COG6 COL11A2 COL2A1 COL4A1 COQ2 COQ4 COQ7 COQ8A COQ9 COX10 COX14 COX15 COX20 COX4I2 COX6B1 COX7B COX8A CPAP CPS1 CPT2 CRADD CRBN CREBBP CRPPA CSPP1 CSTB CTDP1 CTH CTNNB1 CTSA CTSD CUL4B CYP27A1 D2HGDH DARS1 DBT DCAF17 DCPS DCX DDC DDHD2 DDOST DEAF1 DEPDC5 DGUOK DHCR24 DHCR7 DHFR DHTKD1 DKC1 DLAT DLD DLG3 DNA2 DNAJC12 DNAJC19 DNAJC6 DNM1 DNM1L DNMT3A DOLK DPAGT1 DPM1 DPM2 DPYS DYM DYNC1H1 DYNC2I2 DYRK1A EARS2 EBP ECHS1 EDC3 EEF1A2 EFEMP2 EHMT1 EIF2B1 EIF2B2 EIF2B3 EIF2B4 EIF2B5 ELOVL4 EPB41L1 EPM2A ERCC1 ERCC2 ERCC4 ERCC5 ERCC6 ERCC8 ERLIN2 ERMARD ETFA ETFB ETFDH ETHE1 EXOSC3 EXT2 EZH2 FAM20C FANCA FARS2 FASTKD2 FBLN5 FBN1 FBXL4 FGD1 FGF14 FH FIG4 FKRP FKTN FLNA FLVCR2 FMR1 FOLR1 FOXG1 FOXP1 FOXP2 FOXRED1 FRMPD4 FTCD FTSJ1 FUCA1 GABRA1 GABRB3 GAD1 GALC GAMT GATA6 GATM GBA1 GBA2 GCDH GCH1 GCK GCSH GDI1 GFAP GFM1 GJA1 GJC2 GK GLB1 GLDC GLI2 GLI3 GLUD1 GMPPA GMPPB GNAO1 GNAQ GNB5 GNE GNPAT GNPTAB GNPTG GNS GPC3 GPI GPSM2 GPT2 GRIA3 GRID2 GRIK2 GRIN1 GRIN2A GRIN2B GRM1 GSS GTPBP3 GUF1 GUSB HADH HADHA HADHB HCCS HCFC1 HCN1 HDAC8 HECW2 HELLS HEPACAM HERC2 HEXB HGSNAT HLCS HMGB3 HNRNPH2 HOXA1 HPD HPRT1 HRAS HSD17B10 HSD17B4 HSPD1 HSPG2 HUWE1 HYCC1 IARS1 IBA57 IDS IDUA IER3IP1 IFIH1 IFT172 IFT74 IGBP1 IGF1R IL1RAPL1 IMPA1 INPP5E INS IQSEC2 ITGA7 ITM2B ITPA ITPR1 JAG1 KANSL1 KARS1 KATNAL2 KCNB1 KCNC3 KCNJ1 KCNJ11 KCNJ2 KCNQ2 KCNT1 KCTD7 KDM5C KDM6A KIAA0319 KIDINS220 KIF1A KIF2A KIF4A KIF7 KIRREL3 KMT2D KNL1 KPTN KRAS KRT18 L1CAM L2HGDH LAMA2 LAMB1 LAMC3 LAMP2 LARGE1 LARP7 LIAS LINS1 LIPT1 LMBRD1 LMNA LRPPRC LYRM7 LYST MAN1B1 MAN2B1 MANBA MAOA MAP2K1 MAP2K2 MARS2 MAT1A MBD5 MBOAT7 MBTPS2 MCCC1 MCOLN1 MCPH1 MECP2 MED12 MED13L MED23 MED25 MEF2C METTL23 MFSD2A MFSD8 MGAT2 MICU1 MID1 MID2 MKKS MKS1 MLC1 MLYCD MMAA MMAB MMACHC MMADHC MOCS1 MOCS2 MOGS MPC1 MPDZ MPLKIP MPV17 MRPL3 MRPS22 MTFMT MTHFR MTM1 MTR MTRFR MUSK MVK MYH3 MYH8 NAA10 NAGA NAGLU NAGS NANS NARS2 NAXE NCOR2 NDP NDST1 NDUFA1 NDUFA10 NDUFA11 NDUFA12 NDUFA2 NDUFA9 NDUFAF1 NDUFAF2 NDUFAF3 NDUFAF4 NDUFAF6 NDUFB3 NDUFB9 NDUFS1 NDUFS2 NDUFS3 NDUFS4 NDUFS6 NDUFS7 NDUFS8 NDUFV1 NDUFV2 NECAP1 NEU1 NEXMIF NF1 NFIA NFIX NFU1 NGF NGLY1 NHLRC1 NHS NIPBL NKAIN2 NKX2-5 NLGN3 NLGN4X NPAS2 NPAS3 NPAS4 NPC1 NPC2 NPHP1 NPR2 NRAS NRXN1 NSD1 NSD2 NSDHL NSMCE2 NSUN2 NT5C2 NTRK1 NUBPL OCLN OCRL OFD1 OPA1 OPHN1 ORC1 ORC4 ORC6 OTC P3H1 PACRG PACS1 PAFAH1B1 PAH PAK3 PALB2 PANK2 PARN PC PCDH19 PDE6D PDGFRB PDHA1 PDHX PDP1 PDSS1 PEPD PEX1 PEX12 PEX2 PEX5 PEX7 PGAP1 PGAP2 PGAP3 PGK1 PGM3 PHF6 PHF8 PHGDH PI4KA PIEZO2 PIGA PIGL PIGN PIGO PIGT PIGV PIGY PIK3CA PIK3R2 PLA2G6 PLCB1 PLEKHG2 PLOD3 PLP1 PMM2 PNKP PNPLA6 PNPO POLA1 POLG POLR3A POLR3B POMGNT1 POMGNT2 POMK POMT1 POMT2 PORCN PPT1 PQBP1 PRMT7 PRNP PRPS1 PRSS12 PSAP PSMB8 PSPH PTCH1 PTCHD1 PTDSS1 PTEN PTPN11 PTPRT PTS PURA PUS1 PUS3 PYCR1 PYROXD1 QDPR RAB39B RAD21 RAF1 RAI1 RAPSN RARS1 RARS2 RBM10 RECQL4 RELN RET RFT1 RIN2 RIT1 RLIM RNASEH1 RNASEH2A RNASEH2B RNASEH2C RNF135 ROGDI ROR2 RORA RPGRIP1L RPL10 RPS19 RPS6KA3 RRM2B RTTN SACS SAMHD1 SASS6 SATB2 SBF1 SCAF4 SCAF8 SCN11A SCN1A SCN2A SCN8A SCN9A SCO1 SCO2 SDHA SDHAF1 SDHD SEMA3E SEPSECS SERAC1 SERPINH1 SETBP1 SETD2 SETD5 SGSH SHANK2 SHANK3 SHH SHOC2 SHROOM4 SIL1 SIX3 SKI SLC12A1 SLC12A6 SLC13A5 SLC16A1 SLC16A2 SLC17A5 SLC18A3 SLC19A2 SLC19A3 SLC1A2 SLC1A4 SLC20A2 SLC25A1 SLC25A12 SLC25A19 SLC25A22 SLC2A1 SLC2A10 SLC33A1 SLC35A2 SLC35C1 SLC39A14 SLC46A1 SLC52A2 SLC6A1 SLC6A3 SLC6A8 SLC6A9 SLC9A6 SLC9A9 SLX4 SMAD4 SMARCA2 SMARCA4 SMARCB1 SMARCE1 SMC1A SMC3 SMPD1 SMS SNAP29 SNRPB SOBP SON SOS1 SOX10 SOX3 SOX5 SPART SPAST SPG11 SPR SPRED1 SPTAN1 SPTBN2 SRCAP SRD5A3 SRPX2 SSR4 ST3GAL3 ST3GAL5 STIL STIM1 STRADA STT3A STT3B STX1B STXBP1 SUCLA2 SUCLG1 SUMF1 SUOX SURF1 SYN1 SYNGAP1 SYP SYT14 SZT2 TACO1 TAF1 TARS2 TAT TBC1D20 TBC1D24 TBCD TBL1X TBL1XR1 TBR1 TBX1 TCF4 TCN2 TCTN1 TCTN2 TCTN3 TECR TELO2 TGFBR1 TGFBR2 TH THRA TIMM8A TKT TMEM138 TMEM165 TMEM216 TMEM231 TMEM237 TMEM240 TMEM67 TMEM70 TMLHE TMTC3 TNIK TPK1 TPP1 TRAPPC9 TREX1 TRIM32 TRMT10A TRMT5 TRNT1 TSC1 TSC2 TSEN2 TSEN34 TSEN54 TSFM TSHR TSPAN7 TTC19 TTC8 TUBA1A TUBA8 TUBB TUBB2A TUBB2B TUBB3 TUBB4A TUBG1 TUSC3 UBE2A UBE3A UCHL1 UPF3B UQCC2 UQCRQ USP27X USP9X VAC14 VARS2 VIPAS39 VLDLR VPS13B VPS33A VPS33B VPS37A VPS45 VPS53 VRK1 WASHC5 WDR45 WDR62 WDR81 WFS1 WNT1 WWOX XPA ZBTB18 ZC3H14 ZC4H2 ZDHHC15 ZDHHC9 ZEB2 ZFYVE26 ZIC1 ZIC2 ZIC3 ZMYND11 ZNF148 ZNF335 ZNF423 ZNF592 ZNF711
